Source: Rummagene, which extracts columns of genes from supplementary tables. Genes are given as human symbols even where the study used another organism, and not in the table's order.

Genes (568): DIDO1, P2RX7, TNFRSF10B, RRP8, PDK1, CTH, RHOT2, PRKDC, TRIM32, TNFRSF1A, NFATC4, HINT1, MLLT11, FZD9, CD5, PIDD1, CUL1, PEA15, FASLG, FNIP2, YWHAQ, MUL1, TIMP3, ERN2, RNF34, TNFRSF12A, PPARD, MUC1, BCL2L1, SH3RF1, DDIAS, STK4, VDAC2, RHOT1, TLR3, PIH1D1, FBXW7, MSX1, PMAIP1, CD14, THBS1, TIMM50, WWOX, SCG2, MAZ, YWHAZ, BCL2, BRSK2, CASP10, TNFRSF10A, TRAF7, HIF1A, PHIP, SLC25A5, NCK1, INCA1, GABARAP, IL7, RNF183, QARS1, PAK5, SOD1, PRKN, CEBPB, PAWR, PF4, PARK7, MDM2, E2F2, HYAL2, RPL11, ING5, PRKCD, TRIAP1, SFRP1, CD74, RET, BMP4, OPA1, AEN, FBH1, E2F1, AVP, RPS6KB1, SLC35F6, PPP3R1, BAG5, RACK1, DDIT4, STYXL1, SENP1, UNC5B, HDAC1, ERBB3, MMP9, FIS1, VNN1, SIAH1, AGTR2, CASP5, PDCD5, PPP1R15A, HIP1, ACVR1B, DEDD2, MAGEA3, PTPN1, SIAH2, MAP2K5, CIDEB, FGA, SRC, CD24, SP100, UACA, HIPK2, UBE4B, NOS3, LGALS3, FSTL1, DELE1, DDX3X, MPV17L, GPER1, STRADB, NME5, TP53, PPM1F, CTTN, PRDX2, FADD, SORT1, ASAH2, CUL4A, DEDD, GRINA, STK25, SYVN1, GZMB, EPO, ITGAM, TICAM2, PSMD10, BCL2L12, FEM1B, EYA2, TAF9, DAP, PPP2R1B, DAPK2, CXCL12, XBP1, CASP8, SNW1, SKIL, CUL2, DDX5, POLB, PLAGL2, HRK, CTNNA1, MNT, GGCT, MSH6, G0S2, TAF9B, PML, PARP1, CAAP1, AGT, NOL3, GHITM, DAPK3, MELK, PLAUR, RIPK3, CASP4, ARHGEF2, IL19, IFI27, ZNF205, CASP2, BAK1, STX4, MAPK8, BAG3, POU4F1, BMPR1B, PTH, AKT1, HMGB2, FGFR1, NBN, CD3E, RNF186, MOAP1, TRAF1, BMP5, DIABLO, LGALS12, HSPB1, BCLAF1, IFNG, YWHAE, ATP2A1, FAS, BECN1, EYA1, CD70, MIF, HSPA1B, WDR35, HMOX1, AIFM1, HYOU1, TP73, HTT, S100A9, ZSWIM2, GNAI2, ZMYND11, TMEM161A, YAP1, ZNF622, FASTK, CDKN1A, NGFR, GSK3B, ANXA6, NDUFS3, PELI3, CYP1B1, RIPK1, KRT18, TPD52L1, MAPK8IP2, BAX, TNF, NACC2, RPS7, SFN, ITPRIP, SHH, GPX1, TP53BP2, SGPP1, TMEM109, SERPINE1, BIRC6, ITM2C, PHLDA3, RPS3, BCL2A1, LCK, PPIA, CUL3, YWHAH, BIK, AR, TMBIM6, SGMS1, NCK2, TGFB2, DEPTOR, HNRNPK, TOPORS, INS, TICAM1, ATP5IF1, PINK1, ACAA2, DAPL1, BRCA2, EDA2R, INHBA, MKNK2, IL4, COL2A1, TNFRSF1B, HIPK1, ENO1, NFE2L2, PYCARD, GCLM, PPIF, PLSCR3, PAK2, HGF, NUPR1, CASP12, BCL3, SCRT2, POU4F2, DDIT3, PRELID1, CRH, STK3, RTL10, TRADD, MYBBP1A, ADORA1, PARP2, ELL3, FGB, IL1A, ZC3HC1, TGFB1, YWHAG, CFLAR, WNT4, INHBB, TP63, GSDME, CSF2, GSK3A, TNFRSF25, ARL6IP5, MAPK7, CD44, IL6R, HSPA1A, TM2D1, ITGA6, CAV1, PRKCA, DDX47, DBH, IL20RA, CX3CR1, ABL1, PPP1R13B, TFDP2, CASP9, TMEM117, FGG, ERCC6, DNAJA1, HTRA2, BMF, ARMC10, USP28, PERP, CIB1, TMBIM1, TLR4, BID, CASP3, ICAM1, STK11, BNIP3L, PTPMT1, MLH1, STK24, BCL2L2, RBCK1, MAPK9, BDKRB2, PPP3CC, NOC2L, EIF2AK3, CHEK2, JAK2, CASP1, S100A8, PIK3R1, FAIM, FXN, NONO, CRIP1, TNFSF12, ARRB2, FGF10, TPT1, TFPT, GSKIP, TXNDC12, PDK2, PDIA3, NOX1, CASP8AP2, BTK, NANOS3, SIVA1, ING2, TMEM14A, BDNF, BAD, AATF, DAXX, NR4A2, BCL2L11, PDX1, CCK, TMEM102, SCN2A, HIC1, NDUFA13, IFI6, SNAI2, CRADD, ATM, FGFR3, TRIM39, MCL1, IFI16, ITPR1, TERT, PRODH, EYA3, SELENOS, PIAS4, SRPX, GATA4, ITGAV, PDPK1, CD28, TGFBR1, PPP1CA, RTKN2, NLE1, CSNK2A2, BCAP31, MAEL, PTGIS, PDCD6, FHIT, TCF7L2, CX3CL1, FAIM2, LRRK2, EPHA2, ERO1A, RB1CC1, GSTP1, CREB3, HRAS, BCL2L14, P4HB, UBE2K, RB1, NKX3-1, MFF, IL1B, TRAP1, MADD, ATF4, APPL1, ATP2A3, DCC, NHERF1, DYRK2, EP300, YWHAB, BCL10, DAP3, JMY, PTEN, TMC8, KDM1A, GFRAL, LY96, UMOD, CCAR2, CSNK2A1, ZDHHC3, RPS27L, TNFSF10, PCGF2, GATA1, SST, PTPN2, TFDP1, RELA, SSTR3, JUN, SMAD3, SEPTIN4, SOD2, ATF3, ACVR1, NOG, FIGNL1, SFRP2, MARCHF7, RPL26, BCL2L10, HERPUD1, IFI27L2, MSH2, DAPK1, CHCHD10, TNFRSF10C, MAP3K5, NMT1, BLOC1S2, PTTG1IP, FAF1, APAF1, DNAJC10, KRT8, IFNB1, FAM162A, BAG6, IVNS1ABP, YBX3, IKBKE, PDCD10, GNAI3, TYROBP, RNF41, HIP1R, CHAC1, DNM1L, TRIB3, PLEKHF1, SFPQ, CYLD, BBC3, BOK, P2RX4, TRAF2, FYN, IGF1, SHISA5, UBQLN1, CDIP1, IL12A, EYA4, TNFAIP3, SIRT1, PRKRA, SERINC3, SNAI1, DAB2IP, CLU, IL2, ACKR3, CUL5, CREB3L1, IL33, LTBR, KITLG, USP47, ZNF385A, PTPRC, GDNF, BRCA1, DPF2, URI1, ERP29, ERN1, CD38, BNIP3, CD27, CTSC, PSEN1, NGF, RAF1, ZNF385B, RFFL, CDKN2D, COA8, SELENOK, PSME3, MAPK8IP1, IFI27L1, SGPL1, UBB
Column: Supplementary_Data2.xlsx-Table_1-Unnamed_1

Genes (51): CYCS, CHMP4A, GSDMC, CHMP4B, BAK1, NOD2, GPX4, IL1A, TNF, CHMP2B, BAX, PJVK, GSDMD, NLRP3, CHMP6, TIRAP, GZMB, IRF2, CASP8, IRF1, IL1B, NOD1, GSDMB, AIM2, CASP4, CASP3, CASP9, CHMP7, PRKACA, NLRP6, CASP6, SCAF11, NLRP2, NLRC4, TP63, ELANE, CHMP4C, CHMP3, PLCG1, NLRP7, IL6, GSDME, GSDMA, PYCARD, TP53, HMGB1, CASP1, NLRP1, CHMP2A, IL18, CASP5
Column: Supplementary_Data2.xlsx-Table_1-Unnamed_2

Genes (248): ABCC5, ALOX5, CISD1, TSC1, MYB, SNCA, MIB1, SLC25A28, TP53, STING1, HELLS, GOT1, RARRES2, GLRX5, PRKAA2, PRKCA, SREBF1, ELAVL1, ACSL4, TFAM, SLC11A2, CISD2, TAFAZZIN, KDM3B, COPZ1, PAQR3, NQO1, CPEB1, HSPB1, TNFAIP3, CD44, KIF20A, KEAP1, GPX4, AKR1C2, CBS, MIOX, BECN1, LAMP2, PANX2, CARS1, IL1B, PEX3, BCAT2, FABP4, SCD, DLD, ATF3, TGFBR1, SIRT1, CHMP6, WWTR1, RBMS1, DHODH, DECR1, AR, ABHD12, MICU1, PIEZO1, FZD7, YTHDC2, PML, TRIM46, ABCC1, USP11, ALOX15, PLA2G6, TMBIM4, KDM4A, IREB2, CDO1, ACO1, DPP4, MAPK1, MUC1, PEDS1, SIRT3, BMAL1, DNAJB6, CS, MDM2, ISCU, KDM5C, PEBP1, ACSL1, CLTRN, NFS1, MGST1, IL6, CHMP5, FADS1, CDKN2A, PDSS2, ATM, VDAC2, ATF4, NUPR1, CAMKK2, SLC39A7, HCAR1, KLHDC3, EGLN2, MEF2C, RPL8, PGD, HSPA5, CAV1, SRSF9, CISD3, GJA1, PHKG2, ARF6, RB1, GCLC, ETV4, PRKAA1, CDH1, G6PD, ALOX15B, SIRT6, FTL, SRC, NOX4, PEX12, TRIB2, PPARA, SLC16A1, ACSL3, ECH1, MT1G, SLC1A5, USP35, MYCN, CDKN1A, CHAC1, SUV39H1, ALOX12, ACSF2, CCDC6, YY1AP1, MTF1, CA9, METTL14, TFRC, KDM5A, PIR, NEDD4L, PEX10, AGPS, HIF1A, SMG9, ALOX12B, AKR1C1, IDH2, ELOVL5, OTUB1, STK11, EGFR, HMOX1, CYB5R1, ATG5, FAR1, MDM4, ZFP36, ACVR1B, POR, SESN2, AKR1C3, SQSTM1, PANX1, GSTZ1, FADS2, SOCS1, FTH1, SMPD1, EMC2, TP63, NFE2L2, GDF15, VCP, FH, FXN, KLF2, STAT3, PROM2, SLC40A1, MTDH, IFNG, SIAH2, MAPK8, PTGS2, PTPN18, PRDX6, BAP1, ATP5MC3, ADAM23, ANO6, DDR2, GALNT14, RRM2, MPC1, AIFM2, BRD7, NCOA4, TYRO3, EZH2, TRIM26, GSTM1, QSOX1, BRD4, FTMT, SREBF2, PTPN6, ALOXE3, CD82, PDK4, SOX2, NF2, CIRBP, TF, CP, PARK7, TLR4, SAT1, CYGB, KDM6B, CDC25A, IDH1, BEX1, GSK3B, HMGB1, PEX2, ZEB1, ATG7, ATF2, TFAP2A, HDDC3, FBXW7, YAP1, MAPK3, HSF1, SLC7A11, LIFR, CGAS, LCN2, LONP1, GCH1, NEDD4
Column: Supplementary_Data2.xlsx-Table_1-Unnamed_3

Genes (365): PRKACA, EEF1A2, ATM, DDIT3, TMEM59, WIPI2, PRKD1, NCOA4, RASIP1, MTMR4, LAMTOR5, PIK3CA, CDK5, FLCN, HMGB1, LARP1, VPS26B, CAPN1, TBC1D14, MFSD8, BCL2L11, VPS13C, ATG101, USP33, GATA4, RAB7A, ATP6V0E2, MT3, ATP6V1C1, MAPK15, PIK3CB, ATP6V1C2, CLEC16A, HGF, NEDD4, MTCL2, RAB8A, ATG13, SVIP, MAP3K7, TRIM6, TICAM1, RETREG1, ORMDL3, ATG14, MAP1LC3A, UFL1, TRIM27, MEFV, TSC2, SESN3, UBQLN1, GAPDH, DAPK1, EP300, TPCN1, NOD1, HUWE1, PLEKHF1, ATP6V0D1, ATG2A, TBK1, ATP6V1G2, PRKAG1, TP53INP1, BECN1, POLDIP2, DAPL1, IRGM, UFC1, AKT1, LGALS8, HDAC6, ABL1, SNX6, EXOC8, MID2, PIP4K2A, FEZ1, TP53INP2, CSNK2A2, IL10, FOXK2, GFAP, NUPR1, ATG5, ATG7, MTDH, SREBF1, TREM2, SH3GLB1, NLRP6, ATP6V0C, PHB2, UFM1, CAMKK2, FEZ2, LEP, LAMTOR2, PAFAH1B2, WDR81, CASP3, ATP6V0B, IFI16, VPS35, SQSTM1, RETREG3, BCL2, DRAM2, PLK3, ROCK1, RNF41, CAPNS1, OPTN, TMEM150A, MTM1, BAG3, SIRT1, FOXO1, ZC3H12A, ULK1, TBC1D25, TRIM34, ZKSCAN3, SPTLC1, PTPN22, ATP6V1A, TIGAR, TAB3, ATP6V1E1, KDR, ATP6V1G1, TSPO, ATP6V0E1, VDAC1, CDC37, DAPK3, UBQLN2, MLST8, KAT8, TRIM5, TRIM14, SNX32, SIRT2, RAB3GAP1, OSBPL7, EIF4G1, NPC1, MTCL1, MCL1, FZD5, SREBF2, RRAGB, RIPK2, GPR137, USP10, PARK7, GBA1, EPM2A, CDK5R1, MTMR9, PIK3C2A, CALCOCO2, RRAGD, WDFY3, TRIM68, ITPR1, ATP6V1D, ATP6V0D2, PRKAG2, DEPDC5, PJVK, RUFY4, WDR24, MAP1LC3B, LRRK2, FBXL2, FOXK1, TRIB3, SNCA, KEAP1, MET, ADRA1A, ATP6V1H, LACRT, USP13, STING1, GSK3A, LAMP2, KIF25, RNF152, PINK1, ZMPSTE24, TRIM13, TSC1, TRIM21, RNF5, KLHL22, AMBRA1, EIF4G2, MAPT, RAB3GAP2, ELAPOR1, ABL2, PIP4K2C, LAMTOR4, HSPA8, TRIM65, NOD2, EEF1A1, TRIM38, FOXO3, TP53, PIP4K2B, SPTLC2, LZTS1, STK11, HERC1, SLC38A9, GPR137B, EXOC1, HTR2B, PIK3C3, FBXW7, USP30, SESN2, FTH1, BAD, CHMP4A, SNRNP70, SCFD1, DDRGK1, NPRL2, STAT3, LEPR, DEPP1, GNAI3, ATF6, PIM2, STBD1, LRSAM1, TEX264, TMEM150C, PIK3R2, BMF, RPTOR, PYCARD, LAMTOR1, TPCN2, CTSA, TRIML1, ATP6V1B2, KLHL3, RB1CC1, DHRSX, EIF2AK4, WDR41, RHEB, TAB2, SMCR8, DCN, BNIP3L, ATP6V0A1, BNIP3, WDR6, CHMP4B, MAP1LC3C, IL4, MTMR3, GOLGA2, DAP, SEC22B, SESN1, CLU, C9orf72, UCHL1, PRKAB1, HTRA2, TRIM22, KAT5, RMC1, HIF1A, PLK2, MFN2, LAMP1, IKBKG, GSK3B, UVRAG, RRAGA, MAPK8, TLK2, VPS13D, GPSM1, UBQLN4, ATP13A2, TMEM150B, PRKAG3, CTTN, CASP1, MTOR, PRKAA2, VPS26A, TRIML2, PRKAA1, DNM1L, EXOC7, EXOC4, SMG1, MTCL3, RUBCN, MTMR8, TOMM7, CISD2, SUPT5H, ATG2B, SH3BP4, IL10RA, MAPK3, FBXO7, UBA5, ADRB2, CPTP, ATP6V0A2, ACER2, SCOC, RRAGC, ATP6V1E2, SYNPO2, HAX1, TMEM39A, USP36, SNX5, HSPB8, HMOX1, IFNG, PSAP, FYCO1, QSOX1, WAC, STUB1, PRKAB2, WASHC1, ATP6V1B1, FTL, LAMTOR3, DAPK2, BOK, RAB39B, HTT, TRIM8, DRAM1, HSP90AA1, TMEM39B, NRBP2, TFEB, ERN1, PRKN, CLN3, PHF23, KDM4A, HSPB1, AUP1, RALB, ERCC4, LAMP3
Column: Supplementary_Data2.xlsx-Table_1-Unnamed_4

Genes (94): SPATA2, FTL, TNFRSF10A, GLUD2, SHARPIN, IFNG, CHMP2A, IFNGR2, STAT4, IFNB1, CHMP6, IFNGR1, SMPD1, FADD, XIAP, MAPK8, CHMP4B, TNFSF10, ALOX15, STAT5A, BIRC2, TLR3, TNFAIP3, STAT3, CAPN1, CHMP4C, BID, ZBP1, CYLD, IL1B, PPID, IL33, CASP1, CHMP5, BAX, VDAC2, VDAC3, TICAM1, BIRC3, CFLAR, FAF1, TNF, CAPN2, RIPK3, FAS, TNFRSF1A, NLRP3, STAT1, AIFM1, RNF31, JAK3, TNFRSF10B, USP21, PARP1, MLKL, DNM1L, CHMP4A, TRPM7, STAT6, PGAM5, JAK2, RBCK1, JAK1, EIF2AK2, TYK2, CHMP2B, STAT2, STAT5B, BCL2, PLA2G4A, CHMP7, IL1A, TLR4, CYBB, IRF9, VDAC1, HMGB1, HSP90AA1, VPS4A, CAMK2B, CHMP1A, RIPK1, IFNAR2, PPIA, FTH1, GLUD1, TRAF2, IFNAR1, TRAF5, TRADD, SQSTM1, CASP8, PYCARD, FASLG
Column: Supplementary_Data2.xlsx-Table_1-Unnamed_5

Genes (27): RTEL1, ELP3, POLD1, DNA2, MTF1, CDK5RAP1, ATP7B, DLAT, HSPA1A, DLD, ISCA2, PPAT, PDHA1, POLE, LIPT1, PDHB, GLS, CISD1, ATP7A, GLRX5, FDX1, HSPA1B, ETFDH, CDKN2A, SLC31A1, LIAS, NTHL1
Column: Supplementary_Data2.xlsx-Table_1-Unnamed_6

Genes (6): MIF, AIFM1, HSPA1A, RNF146, ADPRS, OGG1
Column: Supplementary_Data2.xlsx-Table_1-Unnamed_7

Genes (12): MYH14, CDH1, UVRAG, ATG7, CDC42, RHOA, RNF146, ATG5, CTNNA1, CYBB, RUBCN, BECN1
Column: Supplementary_Data2.xlsx-Table_1-Unnamed_8

Genes (7): MIA, SLC8A1, MMP1, ELANE, CAMP, MPO, PADI4
Column: Supplementary_Data2.xlsx-Table_1-Unnamed_9

Genes (219): HPS6, AP4E1, TSLIG3A, ATP6V0A2, GGA3, AP4M1, PDPK1, HMOX1, NR4A3, ARL8B, GGA2, GNPTG, IL4R, FTL, LAPTM4B, SLC11A1, FLCN, SORT1, NEU1, FGR, ATP6V0A4, ACP5, ATP6V0A1, CLTB, CTSG, MAN2B1, STXBP2, TCIRG1, CTSH, AP3M1, CTSE, AP1M2, CLTC, ATP6AP1, LYN, CTSS, AP4S1, AP1S2, NAGLU, MAP6, HSPA8, NAPSA, SGSH, CTSB, CLN3, PTGDS, SNAPIN, SMPD1, IDS, LAMP1, GALNS, VPS4A, PIK3CG, MT3, PLEKHM2, GAB2, STXBP1, GNPTAB, IL13, NAGA, GLA, RAC2, TMEM106B, DEF8, SQSTM1, CTSV, NAGPA, FER, ATP6V0D1, CBL, AP1G1, GGA1, ABCA2, NPC1, VAMP7, ATP6V1H, AP3B2, CTSC, PSAPL1, LAT, GNS, DNASE2B, CLN5, PIP4K2A, CTSF, RUBCNL, AP1S3, ATP13A2, SNX4, ASAH1, CTSZ, AP3S1, RAB7A, PPT2, NPC2, CPLX2, CTSD, SORL1, HDAC6, FUCA1, HEXB, CD63, BLOC1S1, ARSA, BORCS6, PIP4P1, SNAP23, IGF2R, ABCB9, LAMTOR1, ARSG, SYK, ARSB, SLC17A5, AP1M1, ZFYVE16, FTH1, ATP6V0D2, SCARB2, ATP10B, GBA1, ACP2, MRGPRX2, S100A13, MILR1, CTNS, FERRY3, PIK3CD, SPAG9, AP4B1, NCOA4, GAA, BTK, MANBA, AP1S1, LGALS9, IDUA, BLOC1S2, ENTPD4, LAPTM5, CTSO, PPT1, SLC11A2, FES, AP3S2, LGMN, GUSB, CLU, KXD1, FOXF1, UNC13D, ADGRE2, NEDD4, SPHK2, VAMP8, MFSD8, CD164, CD68, BLK, PLA2G3, TFEB, AP3B1, DNASE2, ARF1, BORCS5, MCOLN1, GCC2, AGA, PLA2G15, IL4, CLTA, CLNK, PSAP, ATP6V0B, AP3D1, LAT2, LIPA, RAB3A, GLB1, AP1B1, LRRK2, AP3M2, HYAL1, CTSL, CTSK, PIK3C3, GATA2, SNX16, CTSA, M6PR, HGS, HEXA, HGSNAT, PIP4K2B, CHGA, MYH9, KIT, LAMP3, LAMP2, KIF1B, GM2A, SYTL4, VPS33B, GALC, ATP6V0C, PTGDR, CD300A, NDEL1, MAP1LC3A, RAB34, CTSW, SUMF1, IL13RA2, CLTCL1, PLEKHM1, TPP1, LAPTM4A, CD84, VPS33A
Column: Supplementary_Data2.xlsx-Table_1-Unnamed_10

Genes (6): IKBKG, RELA, NFKB1, IKBKB, CHUK, CA9
Column: Supplementary_Data2.xlsx-Table_1-Unnamed_11

Genes (37): TNF, FADD, PABPC1, TLR9, TAB2, CASP7, IRF1, NLRC4, NFS1, CASP4, PSTPIP2, CASP10, GSDMD, ADAR, TAB3, CASP8, PYCARD, FUNDC1, MEFV, RIPK1, CASP5, NLRP3, TNFRSF1A, MLKL, IFNG, ZBP1, CDK1, TNFAIP3, RIPK3, CASP1, NLRP1, CASP6, NLRP9, AIM2, TRADD, CASP12, GSDME
Column: Supplementary_Data2.xlsx-Table_1-Unnamed_13

Genes (412): PITPNC1, TNFRSF10B, OCLN, DAPK1, MAP2K1, SPINK1, BCL2L11, PPP1R13B, PTGS2, PIK3C2B, TP53, PDK4, DYNLL2, BNIP3, ANGPTL4, CEACAM4, CAV1, BUB1, RACK1, CSNK2A1, SESN3, DOCK1, PHLDA2, MDM2, VEGFA, DAPK2, PIK3R3, BUB3, LAMB3, ACTG1, PCNA, ZNF32, MYBBP1A, FADD, F10, BCL2L2, CYCS, CTBP1, BCAR1, TIAM1, RPS6KA3, GLUD1, CPT1A, PXN, BST2, CDK1, TNFSF10, PTEN, MCL1, LPAR1, YWHAZ, EEF2K, SESN2, TP63, SMAD4, RAF1, NOX4, PDPK1, ITGA3, RB1, MAVS, SERPINA1, PPARG, CXCL12, ANXA2, EPHB6, KRT14, CDCP1, CASP3, STK11, PAK1, IRF6, CDKN3, SOD2, VPS37A, RANBP9, TNC, PAK2, TSG101, CCND1, JUP, GRHL2, FAS, ID2, ROCK1, TLE5, PDCD6IP, SERPINE1, CXCL8, KRAS, NOTCH3, CEMIP, BAG1, NRAS, CCN1, PLG, RELA, RHOG, CHEK2, TRIM31, RAC1, SPP1, CCDC80, PIP5K1C, NFE2L2, PPP2R2D, PRKD1, FBLIM1, GLI2, CTTN, MYO5A, APOBEC3G, CCN2, IGF1R, PRKCA, CPEB2, TLR3, PPP2R5A, ELANE, MYH9, HRAS, BMF, CSPG4, SIRPA, LTB4R2, KL, BIRC5, CD151, GSK3B, IKBKG, GDF2, LGALS3, RHOB, ITGB3, LTF, CDKN1B, MTA1, CRYAB, ERBB2, XAF1, CASP8, CRYBA1, PLAU, HIF1A, CASP2, FER, PTHLH, LGALS1, CDK11A, SCRIB, BRMS1, RHOA, ITGA6, PLAT, EGFR, SIRT6, EPHA2, ITGA8, PIK3R2, CD24, SFN, ANXA5, PIK3CA, RHOQ, SMARCE1, LATS1, COL4A2, CD44, SPIB, ITGB1, NTRK2, KLF12, MAPK1, TLE1, SKP2, ETV4, PTPN1, ITGB4, MAPK3, ANGPTL2, NOTCH1, FOXO3, CEACAM6, PYCARD, STAT3, CDH3, INHBB, RIPK1, COL13A1, CTNNB1, NKX2-1, TPM1, HMCN1, TNFRSF12A, BSG, TRAF2, GKN1, HMGA1, CASP9, SIK2, PTK2, AFAP1L1, SLCO1B3, HTRA1, CDK11B, PARP1, HMOX1, PAK3, MYC, PIK3CG, TP73, RHOC, IFI27, MAD2L1, CEACAM1, BCL2L1, CTNND1, CASP6, ATF2, LRP1, CALR, NTRK3, PRP4K, PTK2B, MET, NTF3, PBK, HK2, ENDOG, BDNF, ZEB1, CDKN1A, TIMP1, PIN1, CSK, SH3GLB1, ITGA5, CCAR2, ACP1, ABHD2, KDM3A, PPP2R1A, IL6, RBL2, LMO3, ANKRD13C, PLK1, ARHGEF7, QSOX1, MAP2K2, RAD9A, AFP, ARHGDIB, BRCA2, TUBB3, PIK3R1, CRABP2, TSC2, MAPK8, CASP10, HAVCR2, CDC42, FASLG, HSP90B1, AKT1, ARHGDIA, EDA2R, TWIST1, PTK6, F3, SFRP1, IQGAP1, BNIP3L, DAP3, PRKCI, SLC39A6, BRAF, ADAMTSL1, MAPK11, GNE, EZH2, BID, XIAP, BCL2, ILK, VTN, AKT3, CEBPB, FOXC2, PPP2CA, CD63, MUC1, RPS6KB1, CXCR4, CBL, ITGA2, MAP3K7, EHMT2, EDIL3, RAC3, LAMC2, CEACAM8, TAGLN, CCDC178, SATB1, AR, SIRT1, ITPRIP, MMP9, FOXA1, EIF2AK3, CEACAM5, ATF4, SIK1, SNAI2, ELK1, PDCD4, ZEB2, CCN6, NQO1, AKT2, PRKACA, HGF, BMP6, ABL1, TNFRSF1A, THBS1, MAOA, RBFOX2, NGF, ITGAV, EZR, CRIPTO, EGF, E2F1, CDH1, CD36, HSPB1, PAK4, SESN1, OLFM3, ZBTB7A, ADCY10, SHC1, LDHA, CCR7, PIK3CB, MMP13, ITGA4, BAD, S100A4, PTPN11, SMAD7, DLG1, EDAR, SETD2, MMP11, SRSF3, FN1, FASN, NDRG1, S100A7, SPHK1, MAP3K1, SLC2A1, BCL2L15, PLAUR, CEACAM3, BAX, MMP2, PRDX4, OGT, CDKN2A, TLN1, BIN1, PTRH2, CDH2, ITGB5, CTNNA1, MGAT5, FGF2, PRKCQ, SP1, STK38, SRC, IGF1, TGFB1, BAK1, CFLAR, ABHD4, PDGFRB, MSLN, UBE2C, BAG4, LAMA3, BIRC3, CLDN1, GLO1, NTRK1, KDR, SIRT3, MNX1, SDCBP, MTOR, EEF1A1, MTDH, CLU, ZNF304, CDC25C, YAP1, TFDP1, SERPINB1
Column: Supplementary_Data2.xlsx-Table_1-Unnamed_14

Genes (10): SLC7A11, NCKAP1, GYS1, NDUFS1, RPN1, NUBPL, OXSM, SLC3A2, NDUFA11, LRPPRC
Column: Supplementary_Data2.xlsx-Table_1-Unnamed_15

Genes (5): GPER1, LAMB3, ADRB2, MAP6, BDNF
Column: Supplementary_Data3.pdf-0-Gene

Paper: PMC11877015
